Gene lists read by software from the paper's tables and supplementary files (Rummagene). Names were converted to human gene symbols, whatever the organism studied; row order is not kept.

Genes (210): ABCG4 ACBD5 ACIN1 ACTB ACY3 AGAP3 AHCYL1 ALAS1 ALKBH2 ALOX15B ANKMY1 ANKS1B APBB3 ARHGAP9 ARHGEF25 ATAD2B ATP5MC2 ATXN7L3 AVPR2 BIN1 C1QTNF3 C5orf46 CAMKV CAND2 CBFA2T3 CCDC116 CD300LF CDC42BPG CDH1 CDK14 CDKN2B CEACAM3 CENPK CEP295NL CGB7 CLEC19A CLK3 CNIH2 CNPY4 CNTN2 CRB3 CREM CUX1 CYP19A1 DDX25 DEF8 DERL3 DGKI DIS3L DLX5 DNAH12 DNAJB2 DNM1 EGLN2 EGR2 ENTPD6 EOLA1 ESR1 ESYT3 EVX2 F10 F2RL3 FAM107B FAM24B FCRL3 FCRLB FLCN FNTA FOXP3 FUNDC1 GAB3 GJA10 GJB1 GNG4 HAPLN2 HCN2 HERC3 HNRNPUL1 HOXD4 HSPA12A HSPBP1 IGLL5 IKZF4 ILDR1 INS-IGF2 IQCJ-SCHIP1 ISCU JPH4 JUP KCNIP4 KCNT2 KCTD1 KLF12 KREMEN2 KRT5 KYAT1 LAMB4 LANCL1 LRRN1 MACF1 MARK4 MBD1 MEPE MINDY1 MMS19 MPG MPIG6B MSX2 MT1G NADK NALF2 NCR1 NCS1 NEIL1 NEUROG3 NPAS3 NR3C2 NT5M NUTM1 OR56B1 OR5B3 PAEP PAX6 PCDHB2 PDE4C PEAR1 PHOSPHO1 PLA2G2A PLA2G2C PLEKHB1 PLEKHF1 PNKD POR POU3F1 PPFIA1 PPP1R12B PPP1R18 PPP1R8 PPP4R3B PRDM1 PRKAG3 PSMC5 PTCH1 PTPN5 PTPRF PVALB RAB3IL1 RAD54L RAET1L RAI2 RASGRP4 RFX2 RIPOR2 RPLP2 S1PR5 SAXO1 SCFD2 SEMA4B SESN3 SEZ6L2 SGSH SLC47A2 SLC6A6 SNAP91 SPATC1 SPECC1 SPINK4 SPINT1 SSX1 ST6GALNAC5 STARD8 SULT1A2 SUPT3H SUPT5H SYNPO TAOK2 TBX4 TBXT TCF7 TFPT TIPARP TIRAP TMX3 TNFRSF13B TNFSF8 TNIK TNRC18 TNS2 TOR2A TP73 TPD52L1 TPH2 TREH TRIM46 TRMO TSC2 TSPAN11 ULBP2 UNC93B1 UPK3A VEGFA VOPP1 WDR81 WFDC2 ZAP70 ZBP1 ZBTB7B ZFP37 ZNF174 ZSWIM8
Column: 13046_2021_2227_MOESM6_ESM.xlsx-mRNA_Quantity_in_CRC_vs_Normal-Unnamed_4
Caption: CRC progression, an epitranscriptomic microarray was performed, and the data obtained were analyzed. For m**6**  Additional file 6. mRNA quantity level in colorectal carcinoma vs. normal tissue

Genes (13): ALKBH5 BIN1 CRB3 FTO HNRNPUL1 METTL14 METTL3 RASGRP4 RIPOR2 SLC47A2 VEGFA WTAP YTHDF2
Column: 13046_2021_2227_MOESM4_ESM.docx-0-RNAs
Caption: samples from the normal, adenoma, and CRC groups were fixed and then cut into **4**  Additional file 4: Table S1. Primer sequences of mRNAs in real-time PCR experiments. Table S2. Correlation between N6-methyladnosine (m6A) level and multiple clinical characteristics. Table S3. Cox regression analyses of m6A level in patients with CRC. Table S4. Correlation between methyltransferase-like 3 (METTL3) expression and multiple clinical characteristics. Table S5. Cox regression analyses of METTL3 expression in patients with CRC. Table S6. Primer sequences of MeRIP-qPCR and RIP

Genes (332): ABAT ABLIM3 ADGRG5 ADK AIDA AIPL1 AKAP6 ALDH1A2 ALDH3B1 AMMECR1L AMPH ANKRD61 ANTKMT AQP3 ARHGAP39 ARHGAP8 ARMC5 ART4 ASB6 ASIC3 ATP2B4 ATXN2L B3GNT3 BCL6 BIN1 BKGD BTBD9 C20orf203 C5orf58 C9orf43 CACNA1C CACNA1G CACNB1 CADM2 CALCRL CAMSAP2 CCDC12 CCDC136 CCDC159 CCDC92 CCL17 CCNB1IP1 CD164 CD1A CD1D CD7 CD70 CDC42 CDC42EP3 CDC7 CDH4 CDX2 CEACAM4 CELA2A CELF1 CELF6 CELSR2 CELSR3 CFAP61 CFHR3 CHFR CHMP2A CHRDL2 CLHC1 COA4 COG8 COL4A2 COP1 COQ4 COQ6 CRB3 CRISP1 CUL4A CXCL16 CYB5R2 DDAH2 DEFA1 DHX34 DMPK DNAJA3 DNAJB4 DOCK8 DPH1 DPYD DTD1 DTNA DUSP22 EBNA1BP2 EFHC1 EIF3C EIF4E EIF6 ELN ENC1 ENPP7 EPHA5 ETFBKMT EXOC7 EYA4 FADS2 FAM3A FAM3C FAM50B FAM78B FAM9B FBXW7 FCHSD2 FEV FFAR2 FIZ1 FOLR1 FTCD GAL3ST3 GNG2 GPR6 H2AC21 H2BC21 HABP2 HEATR9 HERPUD2 HGFAC HIBCH HIF3A HIVEP3 HMBOX1 HMGN1 HNRNPUL1 HOXA2 HOXB2 HOXB3 HPN HSPA12B HTATIP2 HTR1A HYAL2 IGF2BP2 INAVA INPP5J INSYN1 IQCE IRF7 ITPKA IZUMO1 JAM2 KCNJ14 KLC4 KLHL33 KLHL6 KLK10 KLK11 KLRC1 KRT84 KRTAP19-7 KRTAP4-12 KRTAP4-5 LALBA LAMC3 LDLR LIMCH1 LMNTD1 LMX1B LRIG3 LRRC14B LSM4 LYPD3 LYRM1 MAD2L2 MAEA MAGT1 MAN2A2 MAST4 MEIOSIN MEX3B MFF MICU3 MIS12 MMP14 MOB4 MPPE1 MT1H MTNR1A MTRF1L MYL11 NDFIP2 NDRG2 NEDD1 NEIL2 NELL2 NEUROD2 NF1 NFATC4 NFKBIL1 NGF NHS NINL NKAPD1 NKRF NOD2 NOL4L NRF1 NRG1 NRP1 NSD1 OAS2 OGFOD2 OR13G1 OR1L6 OR6C75 OR8H1 OS9 OSBPL3 PABPC4 PALM PATL2 PCLO PDIK1L PER3 PEX16 PFKFB3 PFKP PGAP2 PGLYRP2 PIANP PIWIL2 PLA2G6 PLAGL1 PLAT PMEL POGLUT3 PRAC1 PSPH PTAFR PTGFR PTPRU PTTG1 PVR PYM1 RAB37 RADIL RAG2 RASGRP4 RBFOX3 REC8 RECQL5 RIMS4 RIPOR2 RPL10L RPL17 RPS26 RPS27A RPS3A RTL1 RUNX1T1 S100A6 SALL2 SASS6 SELENOP SERPINB10 SH2D3C SHE SHROOM4 SIAH1 SIGLEC6 SIPA1 SIPA1L1 SLC18A1 SLC25A24 SLC34A2 SLC47A2 SLC7A8 SMARCA2 SNX14 SOCS7 SP4 SRP19 SRPK2 STAC3 STK25 STOML1 SYTL2 TBX15 TCF7L2 THAP4 TLR2 TM6SF1 TMEM200B TMEM231 TMEM237 TMEM25 TMEM39B TMPRSS12 TNFAIP8 TNFSF13 TNIP1 TNS3 TP53INP2 TPT1 TRIM11 TRIM54 TSNAXIP1 TUBB4A UBQLN2 UNC13A UNC5A URM1 VCX3A VEGFA VEZF1 VKORC1 VPS28 VSTM1 WDR18 WDR53 WNK1 WNK2 YBEY YIPF7 ZAR1 ZDHHC4 ZFP30 ZMYND8 ZNF205 ZNF23 ZNF277 ZNF337 ZNF37A ZNF384 ZNF385A ZNF79 ZNF821 ZNHIT3 ZWILCH
Column: 13046_2021_2227_MOESM5_ESM.xlsx-mRNA_Methylation_inCRCvs_Normal-Unnamed_4
Caption: were analyzed. For m6A methylation, 363 differentially m6A-methylated sites (DMSs) were identified; they comprised 3**5**  Additional file 5. mRNA methylation level in colorectal carcinoma vs. normal tissue

Paper: PMC8744223
